Source: Rummagene, which extracts columns of genes from supplementary tables. Genes are given as human symbols even where the study used another organism, and not in the table's order.

Genes (8): MCM10 MCM2 MCM3 MCM4 MCM5 MCM6 MCM7 MCM8
Column: oncotarget-07-77777.nxml--Unnamed_7
Caption: Several MCM gene transcripts were found to be up- or downregulated in UC (Table **1**)  Summary of differentially expressed genes of MCM family and showed stepwise alterations during cancer progression in the transcriptome of urothelial carcinoma of urinary bladder (GSE32894)MCM7MCM2MCM4MCM8MCM6MCM3MCM5MCM10

Paper: PMC5363620
